Paper: PMC9590411
Gene lists read by software from the paper's tables and supplementary files (Rummagene). Names were converted to human gene symbols, whatever the organism studied; row order is not kept.

Column: fonc-12-1001400.nxml--DEGs
Caption: significance and the PMID numbers of related studies (up to five), are shown in **Table 4**  Selected DEGs with clinical relevance with PubMed IDUp-regulatedEPCAMKRT7KRT17KRT19LAMC2MMP11SFNSOX9Down-regulatedALDOBAOX1CTHFGAFGBFGG
Genes (14): FGG, KRT7, SOX9, KRT19, ALDOB, SFN, LAMC2, MMP11, FGB, CTH, KRT17, AOX1, FGA, EPCAM
